Paper: PMC11780320 (part 4 of 15)
Source: Rummagene, which extracts columns of genes from supplementary tables. Genes are given as human symbols even where the study used another organism, and not in the table's order.

Column: ALZ-21-e14375-s012.xlsx-modules_BA9-M18_Extracellular_matrix
Genes (1739): AAMP ABAT ABCB1 ABCB9 ABCE1 ABI1 ABI3BP ABLIM1 ABLIM3 ABRAXAS2 ACAA2 ACADL ACADSB ACAN ACAP3 ACBD6 ACIN1 ACLY ACOT1 ACOT7 ACOX2 ACSF2 ACTA2 ACTG1 ACTN1 ACTN2 ACTR10 ACTR1A ACTR2 ACTR3B ADAM11 ADAMTS8 ADAP1 ADAR ADCY8 ADCYAP1 ADCYAP1R1 ADD1 ADGRB1 ADGRG1 ADGRL2 ADHFE1 ADI1 ADIRF ADORA1 ADPGK ADPRHL1 ADRA1B ADRA2A AEBP1 AGAP2 AGPAT1 AGPAT5 AGPS AGTPBP1 AHCYL2 AKAP19 AKAP7 AKR1C2 AKR1C3 AKT1S1 AKT2 ALAS1 ALDH18A1 ALDH1A3 ALDH1B1 ALDH1L2 ALG2 ALOX5 ALOX5AP AMBP AMER2 AMPD3 ANGPT2 ANK2 ANK3 ANKHD1 ANKMY2 ANKRD13A ANKRD35 ANKRD40 ANKRD44 ANO10 ANO5 ANTXR1 ANXA1 AOAH AOC3 AP4S1 APBB1 APBB1IP APLP1 APOB APOBR APOD APOH APOL1 AQP1 ARC ARF5 ARFIP1 ARG1 ARHGAP24 ARHGAP26 ARHGAP31 ARHGAP45 ARHGEF10 ARHGEF12 ARHGEF16 ARHGEF17 ARHGEF9 ARID4B ARL3 ARL6 ARL6IP1 ARL8A ARMC8 ARPC5 ARR3 ASB1 ASMTL ASNS ASPNAT ATE1 ATF2 ATG101 ATG13 ATG16L1 ATG2A ATG4B ATM ATP11C ATP13A2 ATP1A2 ATP5F1E ATP5IF1 ATP5MJ ATP5PF ATP5PO ATP6AP1 ATP6V1F ATP7A ATXN10 AUP1 AUTS2 AXIN1 AXL B4GALNT1 BABAM2 BAG2 BAG4 BAG5 BAIAP2L2 BANF1 BBS4 BCAM BCAR1 BCAR3 BCAS2 BCKDHB BCL9 BCLAF1 BCO2 BDNF BET1 BGN BHMT BLNK BLOC1S3 BMPER BMPR2 BNIP3L BOLA1 BRD2 BRD9 BRIX1 BSCL2 BTBD2 BTBD8 BTF3L4 C12orf57 C18orf32 C19orf33 C1GALT1 C1QTNF4 C2CD2 C2orf76 C3AR1 C4BPA C5 C5AR1 C6 C6orf136 C8B CA1 CA3 CABYR CACNA1G CACNA2D3 CAD CADM1 CADPS2 CALB2 CALCOCO1 CALD1 CALML5 CALR CALY CAMK1 CAMK2A CAMK2B CAMK2G CAMKV CAMP CARM1 CARMIL1 CARMIL2 CASD1 CASKIN1 CASKIN2 CASP1 CASP14 CASP7 CAV1 CAVIN1 CAVIN3 CBLB CBLL1 CBLN4 CCAR2 CCDC117 CCDC120 CCDC177 CCDC82 CCDC88A CCN2 CCN3 CD14 CD177 CD320 CD5L CD74 CD82 CD99L2 CDC16 CDC26 CDC27 CDC42 CDC42EP4 CDC42SE2 CDC73 CDH13 CDH22 CDH5 CDH8 CDIP1 CDK11B CDKAL1 CELF1 CELSR2 CENPV CEP170 CEP250 CEP290 CERS2 CES1 CETN3 CFAP20 CFAP418 CGN CGNL1 CHCHD2 CHD6 CHERP CHGA CHKA CHLSN CHMP1A CHMP3 CHMP4B CHRD CHST1 CIRBP CISD3 CKMT2 CLDN10 CLDN11 CLDN5 CLDND1 CLEC14A CLEC2L CLEC3B CLIC1 CLIC2 CLIC6 CLSTN2 CLSTN3 CLTC CLTCL1 CLUH CLYBL CMIP CMTR1 CNKSR2 CNN1 CNN2 CNP CNPY4 CNTN3 CNTN4 CNTNAP3B CNTNAP5 COA6 COG5 COL11A1 COL12A1 COL14A1 COL15A1 COL18A1 COL1A1 COL1A2 COL23A1 COL4A1 COL4A2 COL6A1 COL6A3 COLEC12 COMMD3 COPRS COQ10A COQ7 CORO6 COX17 COX18 COX19 COXFA4L2 CPD CPLX2 CPN2 CPNE6 CPS1 CRABP1 CRABP2 CRAT CRIP1 CRLF1 CRNKL1 CS CSMD1 CSMD3 CSNK1D CSNK1E CSNK1G3 CSNK2A2 CSPG5 CSRP2 CST6 CSTA CSTF1 CTBP1 CTBP2 CTH CTHRC1 CTNNA3 CTSC CTSS CTU2 CUEDC2 CUL4B CUL7 CXADR CYB561 CYB5A CYB5D2 CYP1B1 CYP27A1 CYP4F11 CYP4X1 CYRIA CYTH3 DAAM2 DAB2 DBNL DCAF11 DCAF5 DCAF6 DCD DCTPP1 DCUN1D5 DDB2 DDX23 DDX5 DECR2 DEF8 DENND5A DGKG DGKH DGLUCY DHRS1 DHRS7 DHTKD1 DHX16 DHX57 DIABLO DIAPH2 DIPK2A DIRAS1 DIS3 DISP2 DKC1 DLG5 DLGAP1 DLGAP4 DLK2 DMAC2L DMAP1 DMD DMGDH DNAAF10 DNAAF9 DNAJA3 DNAJB12 DNAJC12 DNAJC6 DNLZ DOC2A DOC2B DOCK3 DOCK4 DOCK8 DOK1 DPH1 DPH2 DPP10 DPP7 DSC1 DSC2 DSC3 DSG1 DSG2 DSP DTNA DTYMK DUSP14 DUSP15 DUSP23 DUSP3 DVL1 DYNC1I1 DYNC1I2 DYNC1LI2 DYNLT3 DYRK1A EBAG9 EBNA1BP2 ECHDC1 EDIL3 EDNRB EEF1D EEPD1 EFNA1 EFNA3 EFNB3 EGFL7 EGLN1 EHBP1L1 EIF1 EIF3H EIF3L EIF3M EIF4A1 EIF4A3 EIF4EBP2 EIF4G2 EIF4H EIF5 EIF5A2 ELMO1 ELOB ELOC ELP5 EMILIN1 EMILIN3 EML6 EMP2 ENDOD1 ENGASE ENTPD1 ENTPD2 ENTPD3 ENTPD6 EOGT EPB41 EPB41L2 EPB41L5 EPB42 EPG5 EPHA6 EPHX2 EPN2 EPS15L1 EPS8L2 ERAP2 ERBB3 ERCC4 ERCC8 ERG28 ERH ERICH1 ERLIN2 ERMAP ERMP1 ERO1B ESAM ETHE1 ETNPPL EVI2A EXOG EXOSC2 EXOSC6 EXOSC7 EXT2 F10 F13A1 F2 F3 FABP7 FAHD1 FAIM2 FAM107A FAM114A2 FAM124A FAM171A1 FAM185A FAM221A FAM234A FAM91A1 FAR1 FARS2 FARSA FARSB FAS FASN FAT1 FBLIM1 FBLN2 FBLN5 FBLN7 FBN1 FBN2 FBXL16 FBXO3 FBXO42 FBXW11 FCGR1A FCGR2A FECH FGA FGB FGG FGL2 FHL1 FHOD1 FIS1 FKBP15 FKBP8 FLG FLNA FLNB FLRT2 FMN1 FMOD FNBP1L FNDC3A FOLH1 FOXG1 FOXRED1 FRMD5 FRMD8 FSD1 FSTL4 FUBP1 FUBP3 FYB1 FYCO1 GAB2 GABRA4 GABRA5 GABRB2 GADD45GIP1 GALT GANAB GAP43 GAR1 GAREM1 GARRE1 GART GATB GBE1 GCFC2 GDE1 GEMIN2 GFAP GFER GFM1 GFM2 GFPT1 GGCX GGPS1 GIMAP1 GIMAP4 GIPC1 GJB1 GLRA2 GLRA3 GLRX3 GLRX5 GLUL GNAI1 GNAI3 GNB1 GNB4 GNB5 GNL1 GNPAT GOLGA3 GOLGA7 GOLIM4 GOLM1 GOSR2 GPAA1 GPAT3 GPBP1 GPC1 GPC5 GPC6 GPCPD1 GPHRA GPLD1 GPN1 GPNMB GPR183 GPR37 GPRC5B GPRC5C GRAMD1A GRID1 GRIK3 GRK3 GRM2 GSK3B GSTA4 GSTK1 GSTM4 GTF2E1 GTF3C5 GYG1 GYG2 GYPC H1-10 H1-5 H2AZ1 H3-3A H3C1 HABP4 HACL1 HAPLN4 HBG1 HCLS1 HDAC4 HDAC8 HDGFL2 HDHD5 HEPH HGF HGH1 HIBADH HID1 HIP1 HIVEP3 HMG20A HMGA1 HMGCS1 HMOX1 HNRNPA3 HNRNPDL HOMER1 HOMER2 HOMER3 HOOK2 HOOK3 HP1BP3 HPCAL4 HPS4 HRAS HRG HRNR HS6ST1 HSCB HSD11B1 HSD17B10 HSDL1 HSPB1 HSPB2 HSPB7 HSPG2 ICAM1 ICAM5 IDH3A IDNK IFIT2 IFIT3 IFT122 IFT25 IFT43 IFT74 IGFBP2 IGFBP3 IGFBP4 IGFBP5 IGFBP7 IGSF21 IKBKG IL1RAPL1 IMMT IMPDH2 INA INF2 ING1 INSR IPO11 IPO4 IQCE IQGAP2 IQSEC3 IRAG1 IREB2 ISG20L2 ISY1 ITGA3 ITGA5 ITGA6 ITGAL ITGB3 ITGB4 ITIH1 ITM2B ITPK1 ITPKA ITPRID2 IWS1 JCHAIN JPH3 JPT2 JUNB JUP KANK2 KARS1 KBTBD2 KCNA1 KCNA6 KCNB2 KCNC3 KCNC4 KCNK10 KCNQ3 KCNT1 KCTD10 KCTD17 KCTD5 KDM3A KDM6A KDSR KEAP1 KHDC1 KHDRBS1 KHDRBS2 KIAA0319L KIF1C KIF5A KLC4 KLHL22 KLHL42 KMT2D KPNA2 KPNA3 KPNA4 KRT1 KRT10 KRT16 KRT17 KRT2 KRT222 KRT5 KRT6A KRT6B KRT80 KRT9 KSR1 KTI12 KYAT3 LAMA4 LAMA5 LAMTOR1 LANCL3 LARP4 LARP4B LAYN LCN2 LDAH LDB2 LDB3 LEPROT LGI2 LHFPL6 LIG3 LIME1 LIMK1 LIN9 LIPE LIX1L LMAN2L LMF1 LNP1 LPA LPIN1 LRATD1 LRATD2 LRCH1 LRCH2 LRCH3 LRIG1 LRP11 LRP12 LRRC1 LRRC47 LRRC49 LRRC58 LRRC8A LRRFIP1 LRRN1 LRRTM1 LSM4 LSP1 LTBP2 LTBP4 LTF LYRM2 LYRM7 LYSMD2 LZTFL1 MACROH2A1 MACROH2A2 MAD1L1 MAEA MAFK MAG MAGI3 MAK16 MAMDC2 MAN2A1 MAN2B1 MAP2K1 MAP2K4 MAP3K12 MAP3K20 MAP3K4 MAP4 MAPK4 MATK MAVS MAX MB21D2 MBD1 MBNL2 MCF2L MCF2L2 MCFD2 MCM4 MCU MDK ME3 MED29 MEGF9 MERTK MFAP2 MFGE8 MGARP MGAT1 MGLL MGMT MICALL2 MIEF1 MIOS MLYCD MMP14 MMP24OS MMP9 MMRN1 MMUT MNT MOB2 MOB3A MOCS3 MOV10 MOXD1 MPDZ MPO MPZ MRAS MRC2 MRPL11 MRPL12 MRPL2 MRPL21 MRPL22 MRPL24 MRPL4 MRPL44 MRPL45 MRPL49 MRPL50 MRPL53 MRPS11 MRPS16 MRPS22 MRPS25 MRPS30 MRS2 MRTO4 MSH3 MSH6 MT-CO2 MT-CO3 MT-ND4 MT1G MT1H MT1M MT1X MTA1 MTA2 MTCL2 MTFR1L MTHFD1L MTMR10 MTO1 MTRF1L MTUS1 MUSTN1 MVB12A MVP MX1 MYH10 MYH14 MYL6 MYL6B MYL9 MYO1D MYO9A MYO9B NAA38 NAPRT NAT10 NAT14 NAXE NBN NBR1 NCAM1 NCAM2 NCBP2 NCCRP1 NCK1 NCOA4 NCSTN NDRG4 NDUFV1 NDUFV2 NECAB2 NECTIN3 NEDD1 NEDD4 NEFL NEFM NEGR1 NEK9 NELL1 NELL2 NETO2 NEU3 NF2 NFASC NFATC2 NFYB NGFR NHLRC3 NHSL1 NIBAN1 NID2 NKAPD1 NKD2 NKRF NLGN3 NME1 NME3 NMNAT3 NOS1 NOVA1 NPM2 NPNT NPRL2 NPTX1 NPTX2 NPTXR NPY NQO2 NR2C2AP NR3C1 NRAS NRG3 NRGN NRIP2 NRP2 NSUN3 NT5C1A NT5DC2 NT5DC3 NT5E NTAN1 NTN4 NTNG1 NTNG2 NUB1 NUBP2 NUDT10 NUDT16L1 NUDT19 NUDT4 NUDT9 NUMBL NUP107 NUP160 NUP210 NUP35 NXT1 OAS3 OAT OCIAD1 OCIAD2 OCRL OGFOD2 OGN OGT OLFM3 OLFML1 OLFML2A OLFML3 OPALIN OPCML OPHN1 ORAI1 ORAI2 ORM2 OSTF1 OXSM P4HA1 PACSIN1 PAF1 PAK3 PALLD PALM PALM2AKAP2 PALMD PANK2 PAPLN PAPOLA PAPSS2 PARD3 PAWR PBDC1 PC PCBP2 PCDH1 PCDH17 PCDHB2 PCOLCE PCSK2 PCYOX1 PDE4D PDE7B PDE8B PDGFB PDGFRB PDK3 PDLIM1 PDLIM2 PDLIM3 PDLIM5 PDLIM7 PDYN PEAR1 PECAM1 PEG10 PELO PELP1 PES1 PEX2 PFKFB4 PGAM1 PGAP1 PGAP4 PGGT1B PGLYRP2 PGS1 PHF10 PHIP PHKG1 PHLDB1 PHLDB2 PHPT1 PHYHIP PIGT PIGX PIK3IP1 PIP4K2A PIP4P2 PIP5K1A PIP5K1C PIPOX PISD PITPNB PITPNC1 PKD2 PKP2 PLAC9 PLAT PLCB1 PLCD1 PLCD3 PLCL1 PLCL2 PLD3 PLEC PLEKHA6 PLEKHG1 PLEKHO1 PLEKHO2 PLG PLGRKT PLOD2 PLPP3 PLPPR3 PLPPR4 PLXNA1 PLXNA3 PLXNA4 PLXNB2 PLXND1 PM20D2 PODXL POF1B POLR2C POM121C PON1 POSTN PPBP PPIL3 PPL PPM1E PPM1J PPM1K PPP1R12B PPP1R13B PPP1R16A PPP1R1B PPP1R3F PPP1R8 PPP2R5C PPP6C PPTC7 PPWD1 PRAM1 PRCP PRELP PREX2 PRKAR2B PRKCB PRKCG PRKRA PRMT2 PRMT5 PRMT8 PRNP PROC PRPF19 PRPF31 PRPF4 PRPF40B PSAP PSMD8 PSMD9 PTCD3 PTDSS1 PTGR3 PTGS1 PTMA PTN PTP4A1 PTPN12 PTPN6 PTPRD PTPRN PTRHD1 PZP QARS1 R3HDM1 RAB11A RAB11FIP5 RAB1B RAB27B RAB30 RAB33A RAB33B RAB3IP RAB5A RABAC1 RABGEF1 RABGGTA RAF1 RALA RALB RALY RANBP1 RANBP10 RANGRF RAP1GAP RAP2A RARRES2 RASA3 RASSF8 RBM19 RBM24 RBM25 RBM42 RBM6 RCAN2 RCHY1 RCN3 RDH14 RECK RECQL REEP3 REL RELL1 REPIN1 RETSAT RFFL RGCC RGMB RHBDD2 RHBDF1 RHOB RILPL1 RIMS3 RIOX1 RLBP1 RMND5A RNASE1 RNF10 RNF141 RNF146 RNF169 RNF2 RNF25 RNF40 RP2 RPL18A RPL19 RPL23 RPL23A RPL35A RPL37 RPL38 RPL8 RPLP2 RPS15A RPS2 RPS27 RPS4X RPS6 RPS6KA2 RPS6KB1 RPUSD2 RRAGA RRAS2 RRBP1 RRS1 RSBN1L RTN4RL2 RUNDC3A RYR2 S100A8 S100A9 S1PR3 SAMSN1 SBF2 SCAF11 SCAI SCAMP2 SCAMP3 SCAMP4 SCARF1 SCARF2 SCD SCG3 SCIN SCN1A SCO2 SCRIB SCYL2 SDC2 SDC4 SDCBP SDSL SEC11C SEC23IP SEC24A SEC24D SEC61A2 SELENOF SELENOP SELENOS SEM1 SEMA3B SEMA3E SEMA4A SEMA4B SEPTIN3 SEPTIN5 SEPTIN6 SEPTIN9 SERGEF SERPINA1 SERPINB3 SERPINC1 SERPIND1 SERPINE2 SERPING1 SERPINH1 SEZ6L2 SF3B4 SFN SFSWAP SFT2D2 SGCB SGCD SGK2 SGK3 SH2D4A SH3D19 SH3GL1 SH3GL3 SHARPIN SHC2 SHISA4 SHISA6 SHISA9 SHMT1 SHROOM1 SHROOM2 SHROOM3 SHROOM4 SHTN1 SIK3 SIN3B SIRAL1 SKIC8 SLC12A9 SLC13A3 SLC13A5 SLC14A1 SLC16A14 SLC16A3 SLC1A2 SLC1A5 SLC22A15 SLC25A1 SLC25A19 SLC25A20 SLC25A35 SLC25A42 SLC25A44 SLC26A6 SLC2A11 SLC30A1 SLC30A3 SLC32A1 SLC38A3 SLC3A2 SLC43A2 SLC44A2 SLC4A10 SLC4A2 SLC4A4 SLC5A3 SLC6A12 SLC6A6 SLC6A9 SLC7A2 SLC7A6 SLCO1A2 SLCO3A1 SLIRP SLITRK3 SLITRK4 SLPI SMAP1 SMARCA5 SMARCAL1 SMARCB1 SMC6 SMCHD1 SMG1 SMG8 SMIM13 SMIM5 SMYD2 SMYD3 SMYD5 SNAP23 SNED1 SNF8 SNIP1 SNRK SNTG1 SNU13 SNUPN SNX13 SNX2 SNX33 SNX8 SNX9 SOAT1 SORBS1 SORBS2 SORBS3 SORCS1 SORCS3 SORL1 SOS2 SOX10 SOX6 SPAG1 SPARC SPCS3 SPHK2 SPHKAP SPOCK2 SPON1 SPP1 SPRR1B SPRY2 SPTA1 SPTBN2 SQOR SRBD1 SRSF2 SRSF4 SSH1 SSNA1 SSPN ST8SIA3 STAB1 STAG2 STAMBPL1 STAT2 STAT4 STBD1 STIM1 STING1 STOX2 STRAP STRN STUB1 STX12 STX3 STX6 STXBP2 SUCLG2 SUDS3 SUPT16H SUPV3L1 SUSD2 SUSD5 SVIL SYBU SYN1 SYN2 SYN3 SYNGR1 SYNGR2 SYNJ1 SYNPO SYNRG SYT17 SYT2 SYT6 SYTL2 SYTL4 SYVN1 TACR1 TAF15 TAF5 TAF6L TAF9B TAFA2 TAMALIN TANK TAOK1 TAP1 TASOR TATDN2 TBC1D10A TBC1D12 TBC1D14 TBC1D20 TBC1D9 TBL1Y TBL3 TBXAS1 TCEAL7 TCERG1 TCHP TES TESPA1 TFIP11 TGFB1I1 TGFB2 THBS1 THBS2 THEM6 THOC1 THOC3 THOC6 TIE1 TIMM10B TIMM22 TIMMDC1 TJAP1 TLE1 TLK2 TLN2 TLNRD1 TM9SF3 TMA16 TMBIM1 TMCC1 TMCC3 TMED10 TMED5 TMED8 TMEM106B TMEM109 TMEM132E TMEM143 TMEM151B TMEM181 TMEM186 TMEM198 TMEM205 TMEM231 TMEM25 TMEM266 TMEM62 TMEM74B TMEM9 TMPO TMUB1 TMUB2 TMX2 TNFAIP1 TNFAIP2 TNFRSF10C TNFRSF21 TNIP1 TNRC6C TNS1 TNS2 TNXB TOE1 TOM1L1 TOMM20 TOMM22 TOMM6 TOP1 TOR1B TP53BP2 TPGS1 TPM1 TPM2 TPM4 TPPP3 TPST1 TRA2B TRAF2 TRAM1 TRAPPC5 TRAPPC6B TREM2 TRIM26 TRIM47 TRIM56 TRIOBP TRIP11 TRIP6 TRIQK TRMT1L TRMT61B TRPV2 TRUB2 TSLIG3A TSPAN13 TSPAN14 TSPAN8 TSPYL1 TTC19 TTPAL TTYH1 TUBA1C TUBB2A TUBB2B TUBB4B TUBG2 TUBGCP4 TUT1 TWF1 TWF2 TYRO3 UAP1L1 UBAC1 UBAC2 UBASH3B UBE2B UBE2F UBE2L6 UBE2Q1 UBTD2 UCKL1 UGDH UNC119B UNC5D UPF1 UPF3A USO1 USP11 USP22 USP24 USP25 USP43 UTP23 UTP6 UVRAG VAMP5 VAMP8 VAPB VAT1L VAV1 VAV2 VAV3 VCAM1 VCL VGF VIP VKORC1 VMA22 VMP1 VPS26B VPS37A VPS9D1 VSTM2B VSTM4 VWA7 VWA8 VWC2 VWF WAS WDFY2 WDR12 WDR26 WDR36 WDR41 WDR45 WDR54 WDR59 WDR77 WFIKKN2 WIZ WLS WRNIP1 WWC3 XPC XRCC1 XRCC5 XRCC6 XYLB YAP1 YES1 YJEFN3 YME1L1 YPEL4 YTHDF2 YWHAB YWHAH YWHAZ ZBTB16 ZCCHC3 ZDHHC2 ZFAND3 ZFPL1 ZFYVE19 ZFYVE21 ZFYVE26 ZHX2 ZKSCAN1 ZMIZ1 ZMYM4 ZNF185 ZNF24 ZNF358 ZNF362 ZNF365 ZNF385B ZNF536 ZNF622 ZNF629 ZNF668 ZNF703 ZPR1 ZYX ZZEF1

Column: ALZ-21-e14375-s012.xlsx-Top_25_hubs_BA9-Hubs_M1
Genes (147): ACADVL ACSL3 ACTN4 ADK AGL ALDH2 ALDH9A1 ALG5 ALYREF AMPH ANXA7 APEH APMAP APP ARHGEF6 ATP6V1A ATP6V1E1 ATRN BCAN C11orf68 C17orf75 CAPZA1 CARS1 CCT8 CDH2 CEP41 CFP CHL1 CHMP2A CHORDC1 CNIH3 CNTNAP4 CRPPA CRTC1 CRYL1 CSTB CTSD DDB1 DDR1 DECR1 DIP2B DNAJC3 DPYSL3 DRAP1 ECI2 EEA1 EFHD2 EFL1 EIF3J EML1 ENO2 ENSA ENTPD5 ETF1 ETFA ETNK1 FAF2 FAHD2A FARP2 FGFR1OP2 FKBP1A FN3KRP FNTB FSCN1 GDI1 GLUD1 GMPPB HIBCH HNRNPA0 HSPA6 HSPH1 ILF2 KATNAL1 KBTBD11 KHSRP LCMT1 LIMCH1 LMNB2 MAGI1 MAPK1 MOCS2 MPST MTOR NADK NADK2 NEDD8 NEO1 NHERF1 NPEPPS PA2G4 PEPD PHLPP2 PICALM PIK3C2A PIK3R4 PITHD1 PITPNA PLRG1 PLXNB1 PNPO PPFIA1 PPP5C PRPSAP2 PSMA2 PSMA4 PSMA6 PSMA7 PSMB1 PSMB5 PSMB6 PTK2 PTPN11 PTPRZ1 QRICH1 RAB34 RACK1 RANBP2 RSU1 SEC62 SELENBP1 SEPTIN11 SEPTIN2 SET SIAE SNAP91 SPTBN1 SSR3 STIP1 STRN4 SUMO1 TAGLN3 TARS1 TBC1D2B TBK1 TCP1 TDRD10 THOP1 TPR TPT1 TXNL1 UBE2N UBR5 UFD1 VCP WDR81 WIPF2 ZER1

Column: ALZ-21-e14375-s012.xlsx-Top_25_hubs_BA9-Hubs_M2
Genes (48): AK3 ALKBH4 ASF1A BAG1 CBR4 CDC42 CFL2 CPNE5 CRK DDI2 DYNLL2 EIF2S3 ELP2 ESD FABP5 FPGT GCA HARS1 HDDC2 IDI1 LAMP1 LAP3 MIF4GD OLA1 PDCD6IP PEBP1 PGM2 PHYKPL PKM PPA1 PSMB4 RAB14 RAB18 RAB21 RAB2A RAB4A RAP1A RAP1B RBKS RPE SNRPD3 SNX5 UFC1 USP14 WBP2 WDR45B YOD1 YRDC

Column: ALZ-21-e14375-s012.xlsx-Top_25_hubs_BA9-Hubs_M3
Genes (47): AIFM1 ATG3 ATXN3 BBS2 BIN3 CAPZA2 CCZ1B CDK17 CERT1 CLVS1 CORO1C CSK DLST GIT1 GLYR1 GRK2 GTF3C1 H1-3 HK2 HPS3 JKAMP KCND3 MPP7 MRPS24 NAAA NEMP1 NINJ2 NR1H2 NUP54 P4HB PDIA3 PLCB3 POLR2B PRDM2 PSD2 RIC8A RPL22 RPS10 SARS1 SON SRSF9 TARS2 TECPR2 TIAL1 TLE4 UBQLN2 ZNF609

Column: ALZ-21-e14375-s012.xlsx-Top_25_hubs_BA9-Hubs_M4
Genes (158): ABR ACACA ADCY2 AIP ANKFY1 ANKRD46 APEX1 ARCN1 ARHGAP1 ARHGAP35 ARHGAP39 ARHGEF2 ARPP19 ATP2A2 ATP6V1G1 BCR BLOC1S5 C1orf174 C3 CACYBP CCAR1 CCDC124 CCDC9 CDC42BPB CDK14 CHMP4A CNNM2 COPG1 COX5B COX7C CSDE1 CWC15 DCP2 DCTN6 DFFA DNAJB14 DNAJC13 DOHH DYNC1H1 EFR3A EIF2S1 EIF2S2 ELFN2 EPHB6 FBXO33 FKBP3 FNBP1 G6PD GAB1 GABRA2 GBA2 GPD2 GRAMD4 GRIPAP1 HACD3 HDGF HDLBP HSPA4 IARS1 ICA1 INTS13 KCTD16 KIAA1143 KIF3A KIF3B KIF5B LDHB LNPEP LNPK LSM8 MPI MPP2 MSN MTPN MYO5A NARS1 NASP NBEA NDUFA10 NF1 NHLRC2 NNT NUCLEOLIN NUP153 NUP214 OGDHL OPTN PABPC1 PAIP1 PAK2 PANK4 PARG PAXX PFDN2 PFDN4 PGRMC2 PHACTR1 PHAX PHB1 PHB2 PHF2 PLA2G6 PLXNB3 POLR2D PPFIA3 PPP1R7 PREX1 PRKRIP1 PTGR2 PUF60 QKI RAB3GAP2 RAPGEF2 RASA2 RB1CC1 RCC2 RPN1 RPS21 SACS SBDS SCLY SCRN1 SEMA6A SERBP1 SF1 SF3A1 SH3BGRL3 SH3KBP1 SLC27A4 SLMAP SNW1 SOD1 SRP14 STK11 STOML2 STXBP5 SUCLA2 SUMO3 SYNE1 TAOK2 TBC1D15 TCEA1 THTPA TIMM21 TPPP TRAPPC11 TRIM3 TRIO UBE3C UBR4 USP8 USP9X VPS13D VPS51 WASF2 WDR37 WDR44 YDJC

Column: ALZ-21-e14375-s012.xlsx-Top_25_hubs_BA9-Hubs_M5
Genes (31): BNIP1 CELF5 DNAJA2 DNAJC19 EPHX1 EXOC1 EXOC2 FDX2 GALK1 GK GRM7 MAOB MRPL19 MTARC2 MXRA8 MYH10 NUMA1 OSCP1 PDK2 PFKL PLD2 POR PURA RAB31 RUFY3 SCARB2 SDR39U1 TRAPPC2L VPS33A VPS53 WDR82

Column: ALZ-21-e14375-s012.xlsx-Top_25_hubs_BA9-Hubs_M6
Genes (171): ABHD10 ACOT13 ACYP1 ADCY6 AHCY AKR7A3 ALAD ALDH1A1 ALDOA ARMC10 ASRGL1 ATG7 BDH2 BKGD BPNT1 BRK1 BZW1 C15orf40 C1QA CA14 CAB39 CASP6 CDK9 CMBL COL4A5 COMTD1 CPEB4 CPNE2 CRYGD CTSL CUTA DBI DCUN1D1 DCUN1D3 DDT EIF2B1 EMC4 ENO3 ENOPH1 ERI3 ESYT2 EXOSC5 FABP6 FAM76A FAM89B FHIP2A FNIP2 FTL GAA GABARAP GABARAPL2 GABRB1 GALM GAPDH GGH GLO1 GLRX GM2A GNG2 GNG4 GNPDA2 GPD1 GRIK5 GSTM3 GSTP1 GUSB HDHD2 HINT1 HSD17B12 HSPA2 HTR2A IAH1 INPP5K INSIG2 IRF2BPL ISOC2 KCND2 KCNJ4 KCNJ9 KCNN1 KCTD2 LRRC14 LSM6 LSM7 LYRM9 LZIC MAN2B2 MAP1LC3B MAPK14 MDH1 MDP1 MIX23 MLH1 MMS19 MOB1B MOCS1 NACC2 NAPG NIF3L1 NIPSNAP3A NRSN1 NT5C NUDT21 NUP43 NUTF2 NYAP1 PABPC1L2A PCBD1 PCMT1 PFDN5 PFKM PGAM2 PGK2 PGLS PKM PLS3 PPIF PPIH PPP1R9A PPP2R5E PRDX1 PRDX2 PRDX6 PSAT1 PSEN2 PSMB2 PSMB3 PSMB8 PTGR1 QDPR RAB3GAP1 RALYL RGN RHOT2 RIDA RIN1 RTF2 S100A1 S100A11 S100A13 SCN2A SELENOM SELENOW SENP8 SERPINB9 SH3GLB1 SLC2A3 SLC35B4 SLC9A6 SNRPA1 STAT5A STAT5B STMN1 STRN3 TF TLE5 TMEM179B TMEM43 TRAPPC3 TSPYL5 TUBGCP2 UBE2D2 UBE2D4 UBE2V1 UCK1 VASH1 VCAN WARS1 XKR7 YTHDF1 ZNF704

Column: ALZ-21-e14375-s012.xlsx-Top_25_hubs_BA9-Hubs_M7
Genes (351): ABCA3 ABCC4 ABHD12 ABL2 ACAA1 ACBD5 ACSS1 ADAM9 ADCY5 ADGRB2 ADGRB3 ADNP AFTPH AIG1 AJAP1 AKAP5 AMFR ANAPC5 ANK2 ANKLE2 ANKRD13D ANKS1B ANXA4 AP1AR AP4B1 APBA2 APOOL ARAP2 ARHGAP21 ARHGAP23 ARHGDIA ARHGEF11 ARL2 ARVCF ASIC1 ASPH ATAD3A ATP5F1A ATP5ME AZI2 BAZ1B BECN1 BIRC2 BIRC6 BLTP2 BMPR1A BNIP3 BRD3 BRSK2 BSN BTAF1 C6orf120 CABIN1 CACNA1B CACNA1C CACNA1E CADM2 CAMK2B CAMSAP1 CC2D1B CCP110 CCT2 CCT3 CCT4 CCT5 CCT7 CD47 CDH9 CDS2 CEMIP2 CEND1 CEP170B CFAP74 CHID1 CHRM1 CHRM3 CLASP2 CLCC1 CLCN6 CLGN CLN3 CLVS2 CMTM4 CNST COG1 COG4 CPT1A CTDP1 CTNND1 CTNND2 CUL3 CUL9 DAPK1 DARS1 DCLK1 DDN DDX17 DEPDC5 DHX15 DHX38 DIXDC1 DNAJB11 DOP1B EPB41L1 EPHB1 FAM131B FAM162A FAM171B FAM241A FARP1 FAXC FBXO22 FBXO40 FGF2 FLCN FXR2 GABRA1 GGT7 GID8 GNAI2 GPM6B GPR155 GPR17 GPRASP1 GRIP1 GSPT1 GTPBP4 HCCS HDAC5 HDAC9 HECA HECW2 HMOX2 HNRNPH1 HNRNPU HNRNPUL1 IGHMBP2 IRS2 JPH1 KCNB1 KCNJ10 KCNJ6 KCNMA1 KCNQ2 KIAA1217 KIAA1549L KLHL11 L2HGDH LEMD3 LETM1 LMBRD2 LMTK1 LMTK3 LONP2 LRP1 LRRC8D LY6H LYST MADD MARF1 MATR3 MCM3AP METTL13 MFSD6 MGRN1 MIA3 MICAL1 MICU1 MLF2 MORC3 MRPS23 MRPS28 MSRA MTCL1 MTFP1 MTMR3 MTMR6 MYRIP MYT1L N4BP2 NCKAP1 NDFIP2 NDP NDRG4 NDUFB1 NDUFB7 NEURL4 NFXL1 NIPAL3 NIPSNAP2 NLGN2 NOA1 NPDC1 NR2F2 NRBF2 NSMF NUAK1 NUP98 NXPH1 PCLO PCM1 PDE10A PDE4A PDE4D PDPK1 PDZD2 PEAK1 PEX14 PEX19 PEX5 PGBD5 PGRMC1 PHC3 PHF6 PICK1 PIGU PLA2G12A PLEKHG5 PLPBP PNMA2 PNMA8A PNPLA6 POLR1A POLRMT PPEF1 PPFIA4 PPIL2 PRKAR1B PRP4K PSEN1 PSME2 PTDSS2 PUM1 QTMAN QTRT2 RAB23 RAB3GAP1 RABL3 RASA1 RASD1 RASGRP2 RGL2 RGS12 RGS14 RIMBP2 RNASEL RNF113A RPL24 RPL6 RPRD1A RPS6KA4 RPS6KC1 RTN2 RUSC1 RUSC2 SBNO1 SCAP SEMA4D SERINC1 SESN1 SF3B3 SFXN4 SGPP1 SGSM3 SH3PXD2A SLC12A6 SLC17A5 SLC17A7 SLC1A4 SLC37A4 SLC39A12 SLC39A6 SLC43A3 SLC6A15 SLC6A17 SLC7A14 SLC8A1 SLC8A3 SLC9A7 SLIT1 SLIT3 SNN SNPH SPATA2 SPTLC1 SRPK1 SSH2 STK32C STRN3 STX16 STX18 STX8 SUPT7L SWAP70 SYNPR SYP SYT7 TAF7 TAPT1 TBR1 TCF25 TERF2 TERF2IP TIAM1 TIAM2 TIPE3 TLN1 TMEM108 TMEM128 TMEM275 TMEM35A TMEM38A TMEM59 TMEM63C TMEM9B TMT1A TMX1 TOP3B TOR1A TRIM32 TRIM9 TSC2 TSPAN5 TUBGCP5 TUBGCP6 UBAP1 UNC80 UNK UQCC4 UQCRH URGCP USP20 VAMP2 VAMP4 VBP1 VIPAS39 WAPL WIPI2 WNK2 XKR4 XXYLT1 YIPF1 YLPM1 ZC3HAV1 ZCCHC17 ZFYVE9 ZMAT4 ZNF280D ZNF318 ZNF598 ZNF768

Column: ALZ-21-e14375-s012.xlsx-Top_25_hubs_BA9-Hubs_M8
Genes (75): AGK AMER2 AMOTL2 ARID1A ASPSCR1 BORCS6 BUB3 C1orf53 C5orf24 C7orf25 CDK13 DDX10 DIDO1 EIF5B EPS15 FRG1 GAD2 GRM5 HDAC1 HIRIP3 HMGN2 HMGN3 HYPK LMAN1 LSM2 MAP1A MAP1B MDC1 MTHFD1 NIPBL NMT2 NOL7 NPM1 NUDC NUP58 PACS2 PACSIN2 PDAP1 PDS5B PHF3 PPM1B PPP1R11 PPP1R2 PRRC2C PSMC2 PTK2B RBBP6 RFX5 RIF1 RIOX2 RIPK1 RPL7 SAFB SBF1 SCHIP1 SF3B1 SF3B2 SLITRK1 SLTM SNRPA SNRPF ST13 SUGP1 SUPT5H TBCA TCOF1 TMA7 TRIR TTC1 TXLNA UBE2O USP15 VPS11 WNK1 ZNF25

Column: ALZ-21-e14375-s012.xlsx-Top_25_hubs_BA9-Hubs_M9
Genes (236): ABCA2 ABCF1 AHCTF1 AKAP1 AKAP12 AMER1 AMOT ANAPC7 ANKRD12 ARFIP2 ARHGEF40 ARID1B ARK2N ARRB1 ATCAY ATP2B4 ATP5F1D ATRX AVEN BAALC BABAM1 BRAP C19orf25 C6orf47 C9orf40 CAAP1 CABLES2 CACNB1 CACNB4 CACNG8 CAMK4 CARMIL3 CD46 CEP43 CEP68 CGREF1 CHD4 CHD5 CHMP7 CLEC16A CLMN CNOT12 COBL COIL COP1 CPSF1 CRACDL CRIM1 CSAD CTIF CTNNA2 DAB1 DBNDD1 DCX DDA1 DENND1A DGUOK DLG2 DNMT1 DNMT3A DPF1 DPF2 EAF1 EEIG2 EHBP1 EIF2A EIF4EBP1 EIF4ENIF1 EPHA4 EPRS1 ERICH5 ERO1A ETV3 EVL FAM117B FAM120B FAM13C FAM241B FBXO44 FRAS1 GAS6 GNB1L GPATCH8 HDAC2 HDGFL3 HNRNPC HSPA4L HUWE1 IGBP1 INTS12 IP6K1 IPO13 KANK1 KDM3B KIAA0232 KIAA1217 KIZ KLHL3 LARP1 LARP7 LETM2 LRP4 LRRC8C LSAMP M6PR MAGED2 MAP4K4 MAPRE3 MED12 MED22 MEN1 MFAP1 MON1A MPZL1 MRM3 MTDH MTIF3 MTMR4 MTUS2 MXRA7 MYCBP N4BP1 NCOA2 NDRG3 NDUFB6 NEK4 NELFE NHP2 NMD3 NOTCH3 NSD3 NSFL1C NTM NTRK2 OGFR OPRK1 OXNAD1 PAG1 PAXBP1 PCID2 PDZD8 PHACTR3 PHF14 PHLPP1 PLEKHM2 PNKP PNN PODXL2 POP1 POT1 POU3F2 PPP1R12C PRRC2B PRRT3 PRUNE2 PSMD13 PSMD4 PSMG4 PUM2 RAB29 RALBP1 RAPGEF1 RBM17 RBMX2 RETREG2 RIPOR2 RPAP1 RPGR RPL26 RPL29 RRM2B RSF1 RSRC1 RSRC2 RUFY3 RXRA SATB2 SAXO6 SCAF1 SCAF4 SEC16A SEC24C SEMA4G SEMA5B SENP7 SH3GLB2 SIRPA SLC16A1 SLC18B1 SLC19A1 SLC31A1 SLC6A8 SLC7A5 SLCO2B1 SMARCA2 SMARCA4 SMARCC2 SMC2 SOWAHC SPEN SPINT2 SPTAN1 SRCAP SRPK2 SRRM1 SRRM2 SUCO SUMF2 TACC2 TBC1D30 TCF20 THOC2 TIMM8A TMEM131 TMEM163 TMEM184C TMF1 TP53BP1 TRIP12 TSG101 TSPYL4 TTYH3 UBE3A URI1 USP19 UTS2 VPS13C WBP1L YJU2 ZC3H14 ZC3H18 ZCCHC8 ZMYND8 ZNF592 ZNF638 ZZEF1

Column: ALZ-21-e14375-s012.xlsx-Top_25_hubs_BA9-Hubs_M10
Genes (34): AACS AFG3L2 ANO8 BAIAP3 CACNA1I COX15 CRELD2 CXCL14 DHRS7B DPM3 EPS8 FAM161B GABRB3 GNAZ GOLGA2 HSPA14 LACTB MAP3K7 MOGS MRPS5 NDUFAF1 NDUFB9 NUP88 OSBPL6 PLA2G4C PNPLA8 SCN2B SHANK1 TDRKH TOMM40 TXNRD2 WASHC5 WDFY1 ZDHHC17

Column: ALZ-21-e14375-s012.xlsx-Top_25_hubs_BA9-Hubs_M11
Genes (93): ABLIM1 ADH5 AMT ANKRD29 ANXA5 ANXA6 ARMH3 ASL CA2 CAB39L CAND1 CBR1 CCT6A CHM CHMP1B COTL1 CYCS DCPH1 DDAH2 DHRS11 DPYSL2 FAH FAM3C FBLN1 GABARAPL1 GNS HADHA HDDC3 HEBP1 HINT2 HMBS HPX HSP90AA1 HSPA8 HYI IRF2 IST1 KYAT1 L3HYPDH LAMTOR3 LANCL1 LGALS3 LHPP LRRC20 LSM3 MBD2 MCTS1 MDH2 ME2 NAA20 NDUFAF5 NPEPL1 NUBP1 NUDT5 PADI2 PAFAH1B1 PDXP PFDN1 PFN1 PGD PGM1 PPAT PPIA PPP2CA PRDX3 PRMT1 PRPH PRTFDC1 PRXL2B PSMB9 PTPRS RAB1A RAB8B RAC1 RAD23A RBP1 S100A6 SAT2 SCOC SCP2 SEMA7A SRI SRM SRP9 TALDO1 TP53I3 TSN UBE2A UBE2D3 UBE2K UBE2L3 UBE2V2 UGP2

Column: ALZ-21-e14375-s012.xlsx-Top_25_hubs_BA9-Hubs_M12
Genes (20): ABCD1 ARFGAP3 DTWD2 EEF1D GAS2L1 INPP5D MAPK7 MEA1 MEAK7 MED7 MT3 PEX12 PRKACB RAB39B RPS13 SETDB1 SLC25A25 TMTC3 TNPO3 UQCC2

Column: ALZ-21-e14375-s012.xlsx-Top_25_hubs_BA9-Hubs_M13
Genes (21): CCDC90B DNAJC10 EMC8 GRIN2B HNRNPH3 KIF21B MFN2 MICU3 NDUFS3 NDUFS6 NGEF NRSN2 PRKAB2 RAB24 RPL10 SNX15 SPG7 SURF1 TAMM41 TGFBRAP1 WARS2

Column: ALZ-21-e14375-s012.xlsx-Top_25_hubs_BA9-Hubs_M14
Genes (25): ATF7IP ATN1 DPY30 DTD1 FLYWCH2 GCSH KLC1 LRRFIP2 METAP2 NUCKS1 OGFRL1 PAIP2B PPP4R2 RCCD1 RCOR3 SHB SP4 SUMO4 TCEAL3 TDP1 TMSB10 TMSB4X TNRC6A TNRC6B ZNF830

Column: ALZ-21-e14375-s012.xlsx-Top_25_hubs_BA9-Hubs_M15
Genes (20): ANKS1B ARFGAP1 CABLES1 CIAO2B COMMD7 DIPK1A EPB41L1 ESYT2 GNG10 KALRN KCMF1 LRRC57 NMRK1 PHLDA3 POLR2I RAC3 SLC17A6 SLC17A8 SLC39A7 YIPF5

Column: ALZ-21-e14375-s012.xlsx-Top_25_hubs_BA9-Hubs_M16
Genes (26): BPTF CBL COLGALT2 DLGAP1 EIF2D ERCC3 KATNB1 LZTR1 MED6 MRPL14 MTRR NCBP3 PMVK PPP6R2 SLC38A10 SLITRK2 SOWAHB TAF9 UBXN2B UGGT1 UMAD1 UTP18 VPS26C WDR43 YTHDC1 ZMYM2

Column: ALZ-21-e14375-s012.xlsx-Top_25_hubs_BA9-Hubs_M17
Genes (19): AASDHPPT CORO1B CRLF3 DNAJC7 DR1 DYNC2H1 EIF1AY GATAD2B HGS MINDY1 MTREX NAA10 PUS7 RBM12 RPAP3 RWDD1 TBCB TSC1 TSR1

Column: ALZ-21-e14375-s012.xlsx-Top_25_hubs_BA9-Hubs_M18; ALZ-21-e14375-s007.xlsx-Top_25_hubs_AD-Hubs_M12
Genes (603): ABCB9 ABHD6 ABI1 ABLIM3 ACLY ACOT8 ACSL1 ACTN1 ACTR10 ACTR1B ACTR2 ACVR1B ADD3 ADGRL1 ADORA1 AFTPH AGAP1 AGPAT5 AKAP11 AKAP5 AKAP8L AKAP9 ALDH2 ALDH3A2 ALG5 ALOX5AP AMBP AMIGO1 ANAPC1 ANKRD28 ANTXR1 ANXA2 AP1AR AP3S1 APAF1 APC APC2 APP ARF5 ARFIP1 ARFIP2 ARG2 ARHGEF6 ARMC1 ARMC10 ATG14 ATG9A ATP1B2 ATP5F1B ATP5F1D ATP6AP2 ATP6V0D1 ATP6V1G2 ATPAF2 AURKAIP1 BASP1 BAZ1B BCAP31 BET1 BLTP1 BNIP3 BOLA3 BORCS6 BTF3 C17orf75 C1QBP C1orf21 C2CD2 CACNA1A CACNG2 CACUL1 CADM1 CAMK1G CAMK2G CAMK2N1 CANX CAPRIN1 CCDC47 CCDC88A CD46 CDC16 CDC23 CDC42BPB CDH7 CDH9 CDKN2C CEP170B CEP97 CFAP418 CGREF1 CHGB CHN2 CHRD CIAO2A CKAP5 CKMT1A CLDN10 CLSTN3 CLTB CLVS2 CNTN6 COA6 COA7 COG1 COL4A1 COPE COQ8A CORO2A CPNE9 CRELD1 CRELD2 CSDE1 CSTF2 CTDP1 CWF19L1 CXADR CYB5R3 CYP7B1 DAAM1 DAB2IP DBT DDX20 DHCR7 DLG4 DNAJA1 DNAJA2 DNAJB12 DNAJC6 DOCK1 DOCK10 DOCK3 DPY19L3 DYNLT3 EEF1B2 EFTUD2 EGFR EIF2B2 EIF2B3 EIF3F EIF4A1 EIF4ENIF1 EMC4 ENTPD6 EPB41 EPHA4 EPHA7 EPHX4 ERH ERICH5 ERMP1 ETHE1 FAM171B FARP1 FASTKD5 FBL FBXL16 FBXO42 FCHO1 FDX1 FDX2 FEM1B FKBP10 FKBP8 FKBP9 FKRP FLRT3 FNBP1 FOXJ3 FRMD5 GABBR1 GABRB2 GABRD GAD1 GALNT2 GAP43 GAR1 GCC2 GFM1 GLRA3 GLUL GM2A GNAZ GNB1 GOLGB1 GOLIM4 GON7 GPRASP2 GRK3 GRK6 GRSF1 GSK3A HCCS HCN1 HCN2 HECA HECTD1 HERC2 HEXIM1 HM13 HNRNPA1 HNRNPUL1 HNRNPUL2 HOMER3 HRAS HSD17B8 HSDL1 HSPA12B IFIT5 IFT74 IGFBP6 IGSF21 IL1RAPL1 INPP5A INPP5F IQGAP2 ISCA2 ITGB5 ITGB8 ITM2C ITPA ITPKA JAK1 JPH3 JTB KCNIP4 KCNJ3 KCTD12 KCTD16 KHDRBS2 KIAA0319L KIAA1671 KIDINS220 KIF3A KIF3B KIFAP3 KIFBP KRT14 L2HGDH LANCL2 LARP4B LENG1 LGI2 LGMN LIMS1 LIX1L LMNA LNPK LPCAT1 LPCAT4 LRP8 LRRTM2 LRTM2 LSM8 LTBP3 LYNX1 LYSMD2 MAGI2 MAIP1 MALSU1 MAP2 MAP3K4 MAP4K2 MAPK8 MAPRE2 MAPRE3 MBNL2 MCCC1 MCU MFF MFN1 MGAT1 MIMS2 MKRN1 MLH1 MORC2 MORC3 MPG MPHOSPH8 MRPL17 MRPL20 MRPL30 MRPL47 MRPS16 MRPS7 MRTFA MT-CO1 MTIF2 MTRES1 MTRR MUSTN1 MXRA7 MYL6B NAP1L4 NCBP1 NCEH1 NCOR1 NDC1 NDUFA3 NDUFB4 NDUFB9 NDUFS5 NELL2 NFU1 NFXL1 NHSL2 NIPSNAP1 NLGN1 NLGN4X NME2 NME3 NOP58 NPM2 NPTN NRBP2 NSD3 NSDHL NSG1 NSG2 NT5DC3 NTAN1 NUBP2 NUDT14 NUDT18 NUMB NUP155 NUP58 OLFML3 OPTN ORAI2 ORMDL2 OS9 OSBPL10 OSBPL3 OSBPL8 OXSM PALLD PALM3 PARS2 PCDH10 PCDH17 PCDH9 PDE8B PDHB PDZD2 PES1 PEX11B PEX2 PGAP4 PGS1 PHB1 PIGBOS1 PIK3IP1 PIN1 PIP4P2 PITPNC1 PLA2G6 PLD1 PLD3 PLEKHA6 PLSCR3 PMPCB PNMA6F PODXL2 POLR2B POLR2E POLR2M POLR3C PPFIBP1 PPHLN1 PPP1R10 PPP1R12A PPP1R3F PPP2R2D PPP2R5B PPP4R4 PPTC7 PRCC PREB PRKAB2 PRKCD PRPF31 PRPS1 PRRC2B PRRT3 PSD2 PSMC5 PSMD3 PSMD5 PTPRR PTPRU PURB QRICH1 RAB12 RAB3A RAB3D RAB5A RAB8B RAB9A RABL3 RAE1 RANBP2 RANBP9 RAP1B RAP2A RAP2B RASSF8 RC3H1 RCBTB1 RCHY1 RDH14 REEP2 REEP5 REPS1 RFTN1 RIMS4 RIPK2 RNASEL RNF157 RNF7 ROBO2 RPAP3 RPF2 RPL18A RPL34 RPL35 RPL4 RPS27 RPS27L RPS28 RPS3A RTF2 RTN3 RUFY1 SAMD12 SAMM50 SARAF SCAI SCG2 SCG3 SDC4 SDHAF2 SDR39U1 SEC24C SEC62 SEH1L SEMA4D SEPSECS SEPTIN3 SEPTIN5 SERAC1 SEZ6L SEZ6L2 SF3A2 SGIP1 SH3GL2 SH3GL3 SH3GLB2 SHARPIN SIAE SIPA1L3 SIRPA SLAIN2 SLC12A5 SLC17A5 SLC1A3 SLC1A4 SLC25A19 SLC25A24 SLC33A1 SLC39A6 SLC39A7 SLC60A1 SLC6A1 SLC6A11 SLC6A15 SLC8A3 SLC9A6 SLC9B2 SLITRK1 SMARCB1 SMARCD1 SNAP25 SNRNP70 SNRPE SNTB1 SORBS1 SORCS2 SPAG1 SPECC1 SPG7 SPINT2 SPOCK2 SPTB SRR SRSF3 SRSF5 STAT1 STAT5B STING1 STK32C STK39 STMN4 STOML2 STT3A STX17 STXBP2 SUCLG1 SUMF2 SUN2 SV2A SV2C SVIP SYN1 SYS1 SYT1 SYT11 TACO1 TAFA2 TBC1D17 TBC1D2B TBC1D9B TBCK TCEAL5 TCEAL6 TDP2 TECR TENM2 TENM3 TESPA1 TEX2 TFB1M TFCP2 TGOLN2 THAP4 TIMCC TIMM21 TIMM50 TIMMDC1 TLE4 TLK2 TM9SF3 TMED2 TMEM11 TMEM186 TMEM192 TMEM59L TMEM87A TMX2 TNFRSF21 TNR TOM1L2 TOMM40L TOX TPM1 TRAPPC11 TRAPPC2L TRAPPC5 TRAPPC6B TRIM9 TRIP11 TRPM2 TSPAN14 TTC19 TUBB TUBB3 TUBB4B UBAP2L UBL3 UFL1 UNC119 UQCC6 USE1 USP30 USP48 VAC14 VDAC3 VIP VKORC1 VMP1 VPS41 VPS51 VPS72 VSTM2B VSTM2L VTI1A WASF1 WASHC3 WDR19 WDR7 XK XKR4 YIPF5 YJEFN3 YLPM1 YTHDF1 ZC3H11A ZC3H7A ZCCHC17 ZDHHC5 ZMPSTE24 ZMYM2 ZNF326 ZNF512
